Paper: PMC12652797
Source: Rummagene, which extracts columns of genes from supplementary tables. Genes are given as human symbols even where the study used another organism, and not in the table's order.

Column: ijms-26-11106.nxml-Table_1-GeneSymbol
Genes (10): BDKRB2, CPB2, F10, F11, F2, FGA, PLAT, PROS1, SERPINE1, TFPI

Column: ijms-26-11106.nxml-Table_2-Gene_Symbol
Genes (18): ANXA2, ARHGEF3, EGF, EGFR, F13A1, F2R, GNG7, HNRNPA1, ITPK1, MAPK11, MYL9, MYLK, NRAS, PLCB2, PROS1, RHOB, SERPINA1, THBD

Column: ijms-26-11106.nxml-Table_3-Gene_Symbol
Genes (13): ANXA2, CREB1, F2RL2, GATA4, MAPK1, MMP13, NRAS, PLCB2, RHOC, SERPINA1, SRC, TBP, TFPI

Column: ijms-26-11106.nxml-Table_4-Gene_Symbol
Genes (35): ANXA2, ARHGEF11, ARHGEF12, ARHGEF18, ARHGEF2, EGFR, F13A1, F2R, F2RL1, F5, GATA1, GNB1, GNG5, GNG7, GRB2, HNRNPA1, ITPK1, MAP2K1, MAPK13, MAPK14, MMP13, NRAS, PLCB2, PRKCA, PRKCD, PRKCE, PRKCI, PRKCZ, RHOB, ROCK1, SERPINA1, SOS1, SRC, TBP, THBD
